Source: Rummagene, which extracts columns of genes from supplementary tables. Genes are given as human symbols even where the study used another organism, and not in the table's order.

Genes (168): ALDH1A2, PCYT1B, PHGDH, MYLK2, ALDH3A2, TAT, PKM, PLAU, SLC6A4, NAT1, TK1, HK2, HMGCS1, NAT2, COX4I1, RRM2, LTC4S, DHCR24, FBP1, TPH1, CPT2, UCKL1, KHK, IDO2, PFKM, ACOX3, LDHA, ALDH1A3, ACOX2, HMGCR, PFKP, OGDHL, PAH, HMGCS2, PCYT1A, LPCAT2, BDH1, ALAS1, CPS1, G6PC2, DGAT2, GCH1, COX6A1, DLD, CTPS1, HSD3B2, F2, PCK1, PCK2, KMO, LTA4H, ACADL, IMPDH1, G6PD, HMOX2, TYR, GAD2, IDH1, SQLE, CPT1A, SOAT2, SPTLC2, ACSL1, OGDH, PYGB, TK2, RRM1, IDH2, GAD1, ACADS, GNE, AMD1, ALAD, DHODH, TPH2, HK1, COX6C, SCD, DHCR7, ADK, LIPE, DTYMK, CHAT, COX5B, ADH1A, ASS1, FADS1, TDO2, ALOX5, UGDH, SPTLC1, DDC, CYP7A1, BDH2, DECR1, IMPDH2, GFPT1, ACO2, HMOX1, SAT1, ACACA, ALDH7A1, UGT2B4, PYGM, ALDH9A1, CYP11B2, APRT, CHKB, PLAT, DPYD, MYLK, CS, AKR1B1, TH, PTGR1, REN, XDH, UCK2, PEPD, SAT2, ADH7, PNPLA2, GFPT2, OXCT1, PYGL, HSD3B1, STS, PTGS2, H6PD, ALAS2, DHPS, FADS2, ALDH2, GPD2, AKR1A1, IDO1, GLO1, ALDH1A1, QPRT, RRM2B, PKLR, BACE1, MYLK3, NAMPT, HK3, ALDH1B1, GGT1, ACOX1, ACACB, COX6B1, DCK, COX6A2, GPAM, PIK3C3, HDC, TYMP, DLST, FBP2, HSD17B6, SCD5, ACO1, PTGS1, SOAT1, CPT1B, G6PC1, UCK1, ALDH3A1, RDH5
Column: CTM2-13-e1164-s002.docx-1-SYMBOL; CTM2-13-e1164-s002.docx-1-ENSEMBLID; CTM2-13-e1164-s002.docx-3-SYMBOL; CTM2-13-e1164-s002.docx-3-ENSEMBLID
Caption: resource. 24 Abbreviations of each cancer used in this study are listed in Table **S1**  Supporting Information  Click here for additional data file

Genes (8): PTGS1, MYLK, GAPDH, UGDH, IMPDH2, DPYD, IMPDH1, XDH
Column: CTM2-13-e1164-s002.docx-6-Amplicons
Caption: resource. 24 Abbreviations of each cancer used in this study are listed in Table **S1**  Supporting Information  Click here for additional data file

Paper: PMC9832425
